Source: Rummagene, which extracts columns of genes from supplementary tables. Genes are given as human symbols even where the study used another organism, and not in the table's order.

Genes (228): DIAPH2, SLC2A3, ATXN2L, IRF2BP1, ADGRG5, SCTR, ADAMTS2, NRXN2, UBA7, KCNH1, LMTK3, DOK1, L3MBTL1, LIN7C, APOH, ZC3H12A, FMN2, NET1, CMSS1, DNAJB12, MAGEA6, OR5A1, SLC5A5, BCOR, ASPSCR1, MORN4, CBY2, VCPIP1, PLXNB3, CHID1, NEUROD1, BCAN, TBCB, XPR1, CHD7, CYP2J2, ACTRT3, ASXL1, ARHGEF18, USH1G, PLXNA1, ZIM2, MXRA5, H3C10, ACSM5, PCLO, EP400, CHRD, ARID1B, BLTP3A, CNTRL, ZRANB2, OTOG, STARD4, RAPGEF6, ABRAXAS2, TBX22, NOTCH1, PIK3CB, PLA2G2F, GMPR2, AKT1, MYF5, CAPN3, HRAS, AURKC, PEX2, TCTN3, ARHGAP45, ZCCHC2, HOXB13, POTEE, PRDM15, LILRA3, KANSL1, FGFR2, MAML3, SOX17, TFE3, MYL6B, HGF, NAA15, SH2D4A, ANAPC1, SEC16B, HRG, NCAPD3, DDB2, MMGT1, TCF20, OR5B3, FPR2, C1orf94, ERBB3, PKD2L1, EPHB1, ASCC2, IQSEC2, BAP1, NBPF1, SPEN, NT5E, INKA1, TNRC6B, PCDHGB3, PIK3R1, BRAF, RET, LAPTM4B, TOR4A, VEPH1, ZSCAN32, ERBB2, LHX1, SLC25A39, PALB2, TRAK1, SHISA4, PLCE1, PPP3R2, MDC1, FASN, SELENON, PPP6C, DFFA, WDR7, KRTAP5-4, MUC6, WNK2, TTN, DPYD, ARFGAP3, OR52B6, TST, THADA, C10orf120, MLPH, SERINC1, ETV6, EYA1, ODF2L, MLIP, KATNIP, FGF19, SOX9, ZSCAN5B, ANO9, KMT2C, FAM221B, KIT, BCAR1, TERT, GLB1L, USP36, WDR70, TCTN1, COLGALT2, MUC5B, TAF5L, LMF2, CIT, TREM2, HCN1, INCENP, HSPB6, PIK3CA, ITGA1, PIK3CG, JUN, CPNE6, NBPF10, HEPH, DLGAP1, UNC5D, MUC4, CAPN2, PCDHGA2, RAG1, PRSS54, THAP5, ATN1, AP3S2, CYP4F2, MPHOSPH9, ANKMY1, MUC16, STAG2, TSPAN19, SOX2, ATAD3A, FLT1, POGK, LYNX1, TRIM47, POLR1A, C1orf50, PRKAR1A, TMEM127, C6orf15, USP7, CATSPERE, RNF213, FLAD1, OR1D2, KRT81, MCCD1, RTL1, CHST8, HIP1R, APLP1, PER2, DNAH12, SHC1, KLHL1, PAH, ZDHHC16, MUC12, ATP2B3, C1QC, KMT2D, SKIDA1, HLA-DRB5, NCOA7, ZFHX4, VSIG2, SPTBN5, ABLIM3, NPAP1
Column: 41467_2018_4128_MOESM5_ESM.xlsx-Supplementary_Data_3-Unnamed_1
Caption: Despite the low mutation burden, mutational analysis revealed recurrently mutated genes, including PIK**3**  Supplementary Data 3

Paper: PMC5940840
